Gene lists read by software from the paper's tables and supplementary files (Rummagene). Names were converted to human gene symbols, whatever the organism studied; row order is not kept.

Genes (9): ADCY10 BTBD2 DMD KCNAB2 MANEA MYBPC2 MYLK PLRG1 ZNHIT1
Column: 41467_2024_49344_MOESM4_ESM.xlsx-Supplementary_Data_7-Unnamed_2

Paper: PMC11169259
